Paper: PMC13598201
Source: Rummagene, which extracts columns of genes from supplementary tables. Genes are given as human symbols even where the study used another organism, and not in the table's order.

Column: pnas.2603334123.sapp.pdf-0-CXCL8
Genes (13): ANGPTL4, ANKRD37, CCL20, CXCL1, HK2, ICAM1, IER3, INHBA, MKNK2, MT1H, PFKFB3, PGF, STC1

Column: pnas.2603334123.sapp.pdf-33-gene
Genes (27): MCOLN1, MCOLN2, MCOLN3, PKD2, PKD2L1, PKD2L2, TRPA1, TRPC1, TRPC3, TRPC4, TRPC5, TRPC6, TRPC7, TRPM1, TRPM2, TRPM3, TRPM4, TRPM5, TRPM6, TRPM7, TRPM8, TRPV1, TRPV2, TRPV3, TRPV4, TRPV5, TRPV6

Column: pnas.2603334123.sapp.pdf-34-gene
Genes (12): AQP3, ASIC1, ASIC2, ASIC3, ASIC4, KCNK10, KCNK15, KCNK2, KCNK4, KCNK5, KCNK6, KCNK7

Column: pnas.2603334123.sapp.pdf-36-Unnamed_0
Genes (48): ACAN, ANO2, AQP6, ARC, CACNA1G, CALB1, CHGA, COL6A2, CRYBA2, CSF2, ESAM, ESM1, FAM180A, FILIP1, FLNC, FOXG1, FXYD2, GARIN1B, GJA4, GPR50, GRAMD1B, HS3ST2, JAM2, KCNJ12, KCNJ4, KRT38, KRTAP5-9, LBH, MEDAG, MRPS24, MYH15, NPTX1, NRGN, NXPH2, PRSS35, RASD1, RDH8, RFPL4B, SALL4, SHISA2, SLC6A12, SSTR2, TNFAIP6, USP17L2, USP17L7, VIP, WFIKKN2, ZNF114

Column: pnas.2603334123.sapp.pdf-36-Unnamed_2
Genes (37): AMELY, AQP1, C12orf71, CACNA1E, CCDC136, CD7, CDH16, COL6A1, EDIL3, ENTHD1, ESR2, F10, FAM43B, GEM, GFPT2, IGF2, JCAD, LGSN, LSMEM1, LTF, NOVA2, PARM1, PDE1C, PIK3AP1, PIK3R5, PODXL, PRLR, PTGS2, SLC6A13, SNAI1, SYN3, SYT14, TBC1D28, TENT5C, TNNT3, VGF, VSTM2A

Column: pnas.2603334123.sapp.pdf-37-Unnamed_0
Genes (50): ACOX2, ADH7, ADORA2B, AKAP7, ALDH1L2, ANK2, BTN3A1, CC2D2A, CHST6, CNTLN, CPEB1, DNAI3, DNAJC12, DSCC1, DTL, ECM2, FBXO16, IL33, IQCH, IRAG2, ITGA4, KCNAB3, KLHL23, LZTS1, METAP1D, MPV17L, MTTP, NLRP14, PAQR8, PLCE1, PODXL2, POLE2, POLQ, PSG7, RBM43, RFXAP, RUMY2, SLC16A10, SLC47A1, SMIM43, SOAT2, SP5, STOX1, SYNPO2, UBXN10, USP13, USP18, WNT3A, XRCC2, ZNF485

Column: pnas.2603334123.sapp.pdf-37-Unnamed_2
Genes (44): AMER1, BBS1, C5, CD52, CDCA7, CYB5R5, DDIAS, DEPTOR, FIBIN, FST, GCSH, GLP2R, HLF, HOXA6, HTR3A, IFIT1, IFIT3, IL34, KCNIP4, LRRCC1, MAP10, MCOLN3, MRM1, OAS2, OR2A7, PFAS, PIGW, PSAT1, QRFPR, RASGRP2, RGSL1, RRS1, SEC14L6, SFXN2, SKA1, SLC13A3, SLC16A9, SLC19A3, SYTL5, TBXAS1, TRAM1L1, TRIM72, ZNF367, ZNF391

Column: pnas.2603334123.sapp.pdf-39-Unnamed_0
Genes (24): ANKRD37, CLDN4, CLDN7, CXCL1, CXCL8, EREG, FLG, HPRT1, ICAM1, IER3, IL1A, IRF6, ITGA6, ITGB4, ITGB5, JUP, KRT16, LAMA3, PFKFB3, PGF, TGFA, TGFB1, TGM1, TRPV4
